Paper: PMC6524344
Gene lists read by software from the paper's tables and supplementary files (Rummagene). Names were converted to human gene symbols, whatever the organism studied; row order is not kept.

Column: Data_Sheet_1.docx-0-GENE
Caption: analyses as it includes all genes that do not share any pattern of expression. **Supplementary Figure 1**  Click here for additional data file
Genes (42): APC, AXIN1, AXIN2, CTNNB1, DVL1, DVL2, FZD5, FZD7, FZD8, GSK3B, LEF1, LRP5, LRP6, MYC, PPARD, ROR1, ROR2, SFRP1, SFRP4, TCF4, TCF7, TCF7L1, TCF7L2, WNT1, WNT10A, WNT10B, WNT11, WNT16, WNT2, WNT2B, WNT3, WNT3A, WNT4, WNT5A, WNT5B, WNT6, WNT7A, WNT7B, WNT8A, WNT8B, WNT9A, WNT9B

Column: fonc-09-00360.nxml--Gene_name
Caption: relevance of several of these genes was demonstrated in different studies on endometrial cancer (**Table 2**)  Literature review of marker gene relevanceADNPMSH2CSE1LPNO1ATAD2TTKKIF2CXPO5HDGFCLDN6
Genes (10): ADNP, ATAD2, CLDN6, CSE1L, HDGF, KIF2C, MSH2, PNO1, TTK, XPO5
